Paper: PMC8553621
Source: Rummagene, which extracts columns of genes from supplementary tables. Genes are given as human symbols even where the study used another organism, and not in the table's order.

Column: 41388_2021_2021_MOESM10_ESM.xlsx-Sheet1-Unnamed_2
Caption: downregulated proteins in CRT-recurrent tumor compared with the primary treatment-naive tumor (Supplementary Tables 1, **2**)  Supplementary Table 2
Genes (47): ACTG1, AHSG, ALAD, ALDH16A1, ALDH7A1, ANKRD54, APOE, ARHGAP33, ARHGEF17, ATP8B4, C9orf78, CAPNS1, CCT2, CS, CTSB, DTHD1, DYNC2LI1, EEF1G, EPB41L5, FABP5, FLNB, FNDC11, GASK1A, HMOX1, IL11RA, INTS11, KAT6A, KHSRP, LAMC3, NAP1L3, NPHS1, NQO1, NUCLEOLIN, OR8D2, ORM1, ORM2, PDCD5, PTBP1, RNASE2, SERPINC1, SERPINH1, SOD3, TGFBI, TGM2, TMEM43, TTLL6, TTR

Column: 41388_2021_2021_MOESM9_ESM.xlsx-Sheet1-Unnamed_1
Caption: by tandem mass tag (TMT)-labelling quantification of mass spectrometry in clinical patient samples (Fig. **1**)  Supplementary Table 1
Genes (48): ALS2CL, ANKRD65, ANXA3, APRT, ATM, AZGP1, BUB1B, CAPZA1, CCT8, CHCHD2, COPE, DAD1, ERCC8, FTL, GTF3C5, HNRNPC, HP, HSPD1, LIG1, NBN, NME3, P4HB, PDE4B, PFN1, PNKP, POLR2H, POLR3GL, PPIAL4C, PRIM1, PRKAR2A, PSME3IP1, RBX1, RPA1, RPA2, RPS28, RTN4, S100A6, SERPINA1, SMARCE1, SNRPF, STMN1, TMEM109, TP53BP1, TPM3, TYMS, UTS2, XPC, ZWINT
